Paper: PMC9196910
Source: Rummagene, which extracts columns of genes from supplementary tables. Genes are given as human symbols even where the study used another organism, and not in the table's order.

Column: fgene-13-860161.nxml--Cohort
Caption: CD38 and CXCL13 were revealed to have statistical differences among three cohorts (Figures 6A–F; **Table 1**)  Univariate COX regression and K-M survival analyses of 11 CD8+ T cell related genes in TCGA-OV, GSE140082, and GSE32062 cohortsGeneTCGA-OV CohortCCR7CD38CD3GCD40LGCLEC5ACXCL13CXCL9ETV7HLA-DOBHLA-FGSE140082 CohortGSE32062
Genes (8): CCR7 CD3G CD40LG CLEC5A CXCL9 ETV7 HLA-DOB HLA-F
